Paper: PMC6797671
Source: Rummagene, which extracts columns of genes from supplementary tables. Genes are given as human symbols even where the study used another organism, and not in the table's order.

Column: CAM4-8-6370.nxml--Name
Caption: of gene expression profiles identified 584 genes differentially expressed between CAFs and NFs, including 28**3**  Top 20 genes in KEGG Wnt signaling pathwayWNT2SFRP2WNT5APRICKLE1VANGL2LEF1CCND1PLCB4LRP6FZD7PRKACGWNT4WNT11PORCNSFRP4PPP2R5BFZD10FZD8CCND3FZD4
Genes (20): CCND3, FZD8, SFRP4, VANGL2, WNT11, PPP2R5B, LEF1, FZD10, PRICKLE1, PLCB4, FZD4, FZD7, CCND1, WNT4, PRKACG, WNT5A, WNT2, PORCN, SFRP2, LRP6
